Paper: PMC7916364
Source: Rummagene, which extracts columns of genes from supplementary tables. Genes are given as human symbols even where the study used another organism, and not in the table's order.

Column: animals-11-00460.nxml--Target_Gene
Caption: of different MSC markers was assessed by performing Reverse-Transcriptase-PCR (RT-PCR) as previously described [26]. **Table 2**  Primers used in RT-PCROct-4CD90CD44CD29CD45CD34β-actin
Genes (6): CD34, PTPRC, CD44, THY1, ITGB1, POU5F1
